Paper: PMC12064796
Gene lists read by software from the paper's tables and supplementary files (Rummagene). Names were converted to human gene symbols, whatever the organism studied; row order is not kept.

Column: 42003_2025_Article_8152.nxml-Table_7-Gene_symbol
Genes (25): MTOR MFN2 UCP2 PFKFB3 MFN1 BCL2 OPA1 AKT1 PPARGC1A FIS1 TP53 NFE2L2 FOXO1 GAPDH PARP1 SQSTM1 SOD1 DNM1L SIRT3 TFAM PRKAA2 SIRT1 LDHA GPX1 CAT
